Gene lists read by software from the paper's tables and supplementary files (Rummagene). Names were converted to human gene symbols, whatever the organism studied; row order is not kept.

Genes (5): IL10 IL13 IL4 IL5 IL6
Column: im5c00053_si_001.pdf-0-Item

Paper: PMC12848671
